Paper: PMC8200671
Source: Rummagene, which extracts columns of genes from supplementary tables. Genes are given as human symbols even where the study used another organism, and not in the table's order.

Column: Data_Sheet_1.docx-0-Primers_used_for_RT-qPCR
Caption: expression was calculated with the standard 2–△△Ct method. The primer sequences are listed in **Supplementary Table 1**  Click here for additional data file
Genes (9): METTL14, METTL1, ALKBH5, WDR4, METTL16, WTAP, FTO, VEGFA, METTL3
